Source: Rummagene, which extracts columns of genes from supplementary tables. Genes are given as human symbols even where the study used another organism, and not in the table's order.

Genes (10): ABCB7 FXN HAGH HYOU1 OXR1 OXSR1 PARK7 SIGMAR1 TXN TXNIP
Column: fimmu-14-1138519.nxml--Protein; fimmu-14-1138519.nxml--Unnamed_0
Caption: αT alone but was unaffected by tBHP or γT ( Table 5 ). GSTM3, PRDX**6**  The effect of αT and γT on the expression of proteins involved in the antioxidant responseProteinPARK7TXNTXNIPFXNSIGMAR1ABCB7OXR1OXSR1HYOU1HAGH

Paper: PMC10154683
